Paper: PMC10659661
Gene lists read by software from the paper's tables and supplementary files (Rummagene). Names were converted to human gene symbols, whatever the organism studied; row order is not kept.

Column: medi-102-e36097.nxml--Gene
Caption: the 1009 genes in the training set, 46 were associated with the prognosis (Table **2**)  The 46 significantly differentially expressed cancer-related genes (P < .1) identified by univariate Cox regression analysisCA9TRIML2ITGA5GDPD2LAMA3THAL161431.1AL354953.1ODAPHCYP27B1CNGB1GASTLHX5MMP9KRT33BPAEPCALB1LAMC2CDKN2AAP003555.1CXCL13AC022031.2ARTNADGRE1FUT6SERPINH1NELL2AC007991.2SH2D5INHBAPDPNWNT7APCDHGC5FKBP9P1GPR39FOLR3IL36ASCG5LOXL2DYNAPSPRR3GRIN2DFSTL3MATN3TMPRSS11BSFTA2
Genes (40): ADGRE1, ARTN, CA9, CALB1, CDKN2A, CNGB1, CXCL13, CYP27B1, DYNAP, FOLR3, FSTL3, FUT6, GAST, GDPD2, GPR39, GRIN2D, IL36A, INHBA, ITGA5, KRT33B, LAMA3, LAMC2, LHX5, LOXL2, MATN3, MMP9, NELL2, ODAPH, PAEP, PCDHGC5, PDPN, SCG5, SERPINH1, SFTA2, SH2D5, SPRR3, TH, TMPRSS11B, TRIML2, WNT7A
